Paper: PMC3644282 (part 3 of 13)
Gene lists read by software from the paper's tables and supplementary files (Rummagene). Names were converted to human gene symbols, whatever the organism studied; row order is not kept.

Column: 1471-2164-14-110-S3.xls-Contextual_Gene_Set_Ref_Can-TRIM47
Caption: to immune systems, as the 10 most statistically significant annotations are listed in Table **3**  Additional file 3supplementary_data.xls, 3406K  Click here for file
Genes (98): ABCA2, ABCC5, ABL1, ABTB3, ACTL7B, AGXT, ALLC, AOX1, AURKA, BCAS2, BGN, BRCA1, C22orf31, CA14, CCDC90B, CLCA4, CPS1, CREBZF, CSN3, CSPG4, CYTH4, DAPK3, DDX43, DEAF1, DEFA3, DEPTOR, EXO1, FAM174A, FAM78A, FBXL4, GRIP2, GSPT2, H3C2, HGD, HIPK2, HLA-C, HYDIN, IL25, ILRUN, IQSEC1, ISG20, KCNN1, KCTD18, KLF1, KPNA3, LMO2, MCOLN2, MEF2C, MICAL2, MLC1, MLST8, MMP16, MOG, MPHOSPH10, MTDH, MYL2, NANS, NEURL1, NUP43, OPHN1, ORC4, OVOL1, OXR1, PDE3A, PEG10, PGAP6, PKMYT1, PPARA, PPP2R1A, PRKAR1A, PSMB3, RAB3C, REEP2, RHOH, RHOJ, RIT2, RPL17, RPS27L, SCGB2A2, SETDB2, SLC18B1, SLITRK4, SMU1, SON, ST3GAL6, SULT1C2, SYNGR4, TBC1D8, TFRC, TIMM8B, TM9SF2, TMEM120A, TNFRSF10B, TRAM1, TSPAN3, UBE2D4, ZDHHC17, ZZZ3

Column: 1471-2164-14-110-S3.xls-Contextual_Gene_Set_Ref_Can-BTNL2
Caption: to immune systems, as the 10 most statistically significant annotations are listed in Table **3**  Additional file 3supplementary_data.xls, 3406K  Click here for file
Genes (102): ACAA2, ACTG1, AGRP, AKAP4, ALDH16A1, ALDOB, ALG13, ARHGEF25, BRCA1, CA14, CCHCR1, CCNH, CCR2, CD70, CD99L2, COL13A1, CREM, CXCL10, CYTIP, DDI2, DDX55, DLX5, DNAI7, DPP6, EAF1, EMP1, ENKUR, ENO1, EXO1, FBXL4, FOXA1, FOXP2, FSIP2, FYRD1, GIMAP8, GRB14, GTF2E1, H3C6, HAND2, HSP90AB1, IGFBP4, KAT8, KCNJ2, KCTD8, KIF11, KIFAP3, KIR2DL2, KLHL25, KRT26, LAIR2, LDLR, LMAN2L, LMO2, LRRC7, MAMDC2, MAPKBP1, MICAL1, MOCOS, MRPL42, MRPL44, MYO7B, NPM2, ODR4, OR10K1, OR11A1, OR5B2, OR8J3, OSBP2, P3H2, PCDH11Y, PML, PRM3, PRTN3, PTPDC1, PXMP2, RAB31, RGCC, RGS12, RHOH, RNF139, RNF17, RPS7, SLC14A2, SNX5, SORD, SRA1, TAF1C, TARDBP, TMTC1, TOX, TPH2, TRMT10C, TRPV6, TUBAL3, TXNDC17, UCN3, VAC14, WDHD1, ZKSCAN5, ZKSCAN7, ZNF268, ZNF385D

Column: 1471-2164-14-110-S3.xls-Contextual_Gene_Set_Ref_Can-KLF16
Caption: to immune systems, as the 10 most statistically significant annotations are listed in Table **3**  Additional file 3supplementary_data.xls, 3406K  Click here for file
Genes (109): ABHD3, ADSS1, ANGEL1, ANKFY1, BRCA1, BTAF1, BTN1A1, C11orf21, C3AR1, CAPG, CDC42BPA, CEND1, CEP15, CEP83, CFAP61, CGB1, CIART, CNTN2, COL4A6, CRTAC1, CXCL1, CYP3A4, DCAF12, DNASE2B, DRD2, DUSP5, ENKUR, ENTREP1, ETS1, EXO1, FBLN5, FOXD2, FXYD2, GALNT13, GJA10, GLTP, GRAP, GTF2H2, H3-3A, H3C3, HMCES, HNMT, HTR5A, KCNH4, KLHL2, KLRF1, KRT75, LCK, LCN12, LMO2, MARVELD3, MT3, NCF4, NCKAP1L, NEU2, NPHS2, NUDT8, ODR4, PDE6H, PICALM, PJA2, PKN2, PKP1, PLA2G4A, PLTP, PRB1, PTPN9, PTPRB, QDPR, RCC1L, RETREG2, RGS2, RICTOR, RINT1, RPL29, RPS13, SCRIB, SHC1, SINHCAF, SLC22A23, SLC25A11, SLC31A2, SMARCA1, SMARCAD1, SMG6, SNCA, SNIP1, SORBS1, STAG2, STMN3, TGM4, TNFAIP6, TOMM20, TRIM15, TRIM24, TRIO, TRMT10C, TRPM8, TSPOAP1, TUBA1C, TUBB3, ULK2, VPREB3, WWOX, WWP2, ZBTB3, ZFYVE9, ZIM2, ZZZ3

Column: 1471-2164-14-110-S3.xls-Contextual_Gene_Set_Ref_Can-ZNF205
Caption: to immune systems, as the 10 most statistically significant annotations are listed in Table **3**  Additional file 3supplementary_data.xls, 3406K  Click here for file
Genes (107): ABCA13, ABR, ACTN3, ADGRL1, ADORA2B, ALG8, AP2A2, APOL3, APOL5, ARHGEF19, ARL5B, ATAD2, ATF6B, BASP1, BCAS2, BCKDK, BCL10, BMP4, C2CD2, CAVIN3, CERT1, CHRNA10, CPS1, CYBA, DCTN3, DEPTOR, DMKN, EBF1, EIF1B, EIF3E, EXO1, F13A1, FA2H, FOXA1, GABRR3, GKN2, GNAS, GSDMA, H2AC6, HDHD5, HMGN5, HOXA1, HTR1A, ICMT, IL3RA, INIP, IRF4, KCNJ5, KCNK3, KLHL2, LDHB, LMO2, MAGEA3, MALL, MARVELD3, MEF2D, MIB1, MRPS27, MT1G, MYCBPAP, NEIL2, NIPA2, NME4, NUDCD1, NUP54, ODR4, OR2A1, OR51B4, OR5W2, PGM1, PHF6, PLA2G4A, PMCH, PSMB8, PTH2R, PTPN3, PTPRN2, PUM1, RAB19, RAC3, RBM18, RPS4X, SAFB, SCAMP4, SEZ6L2, SGCE, SH3YL1, SIRPD, SLC16A14, SLC5A10, SMARCAD1, SPSB3, SS18L1, SSBP1, TBC1D14, TCEA3, TFRC, THUMPD2, TLE4, TNFRSF1A, TRIM3, TUBB3, UACA, VGLL3, ZFPL1, ZFYVE19, ZNF536

Column: 1471-2164-14-110-S3.xls-Contextual_Gene_Set_Ref_Can-SMCR5
Caption: to immune systems, as the 10 most statistically significant annotations are listed in Table **3**  Additional file 3supplementary_data.xls, 3406K  Click here for file
Genes (103): AGAP3, ANKHD1-EIF4EBP3, ANXA3, ATAD2, BAIAP2L2, BBC3, BCAR1, BCL2A1, BTBD6, CA5B, CACNA1B, CAV1, CD248, CES1, CETN3, CGB2, CHRM3, CLOCK, COL6A2, CRELD1, CRHBP, CRLS1, CRY2, CST1, CSTB, CUEDC2, CYP26B1, DEFA5, DNAL1, EEF1A1, EIF1B, ELMO3, ENY2, FAM9C, GET3, GLDC, GPR61, GPT2, GPX1, GTF2F2, HDAC11, HOXD3, HPS6, ICE2, IL20, IRAK2, KIFC1, KRT36, LGALS1, LMAN2, LMO2, LPA, MAGEA3, MC1R, MFSD1, MIF4GD, MPDU1, MT1B, MTDH, MUC1, NAP1L2, NIPA2, NPB, NUP153, NXPE1, ODR4, OSGIN2, PDXP, PHACTR2, PIP5K1A, PLA2G12B, PLA2G4A, PLOD1, PLRG1, PTGER3, PTGS1, QNG1, RAB13, RHOH, RNF115, RPH3A, RPS29, RRS1, SCGB3A1, SESN1, SLC1A3, SLC28A2, SLC5A10, SOS1, SS18L1, ST3GAL6, TNFRSF13C, TPMT, TRMT10C, TYROBP, UBE2M, UGT2B11, WDR91, ZMAT1, ZNF300, ZNF441, ZNF567, ZPR1

Column: 1471-2164-14-110-S3.xls-Contextual_Gene_Set_Ref_Can-HIPK2
Caption: to immune systems, as the 10 most statistically significant annotations are listed in Table **3**  Additional file 3supplementary_data.xls, 3406K  Click here for file
Genes (98): ACOT7, ANGPTL2, ARHGAP18, ASIC4, ATP2A1, ATP2C1, ATP5F1A, BEND6, BRCA1, C1orf21, C6orf62, CA2, CAMK2A, CASC3, CD163, CD68, CDIN1, CLIC3, COA8, CRCP, CTDSPL, CTSZ, CYP4Z1, DAGLA, DDX52, DLC1, DPP7, DTWD1, DYRK1B, EIF2B2, F13B, FAM234A, FANCA, FERRY3, FOXD3, FZD5, HLA-B, HNRNPL, HNRNPU, HOOK3, HOXC8, HSCB, HSD17B11, HTRA4, IL17B, IL26, KIN, KIR2DL2, KLHL13, LAG3, LIPE, LMNA, LOXL2, LUZP1, MAPKAPK2, MAPKAPK3, MNT, MNX1, MOBP, MOCOS, MPPED1, MRPS24, NF2, NOD2, NRN1, NUDCD1, NUP93, PCDHB6, PCLO, PIAS4, PLA2G4A, PPP1R17, PPP6R3, PRF1, PRSS21, RAB21, RASSF6, RHOH, RPL31, SGK1, SIGLEC11, SIT1, SLC10A1, SLC37A3, SLC6A2, SPATA7, STON2, TEKT2, TIMM17A, TMEM184B, TNFRSF10B, TNRC6A, TPH2, TSPYL2, TXNDC17, ZFP1, ZNF174, ZNF711

Column: 1471-2164-14-110-S3.xls-Contextual_Gene_Set_Ref_Can-APOL4
Caption: to immune systems, as the 10 most statistically significant annotations are listed in Table **3**  Additional file 3supplementary_data.xls, 3406K  Click here for file
Genes (101): ACTR1A, ACTR3B, AKAP11, APOL5, AQP5, AR, ARSL, ASZ1, BAIAP2, BBC3, BCKDK, BCL7A, BRSK1, C9orf40, CA2, CCND2, CD38, CGREF1, COL4A2, CPT1C, CSE1L, CYP4F12, DTWD1, DZIP1L, EDIL3, ELAVL3, ELF5, EPB41, EXO1, F10, FBLN2, FBXO11, FBXO5, FLT3LG, FZD5, GBA1, GBP1, GRAMD2B, GUCA2B, HSD17B12, ID3, JUNB, KCNA7, KHDRBS3, KIF12, KRIT1, MANEA, MAP2, MAP2K7, MCUR1, MEOX2, MLLT11, MRTFB, MTFR1, NLRP13, ODR4, OR11H4, OR9A4, PAK1IP1, PASK, PCM1, PLAAT3, PLK2, PNMA1, PREX1, PTGFRN, PTGR3, PTTG1, RABGAP1L, RAPGEF2, RBBP5, RBFOX1, RBMS2, RPL27, RPS5, RPS6KB1, RYK, SAFB, SALL1, SAMD9, SCARB2, SEMA4C, SEMG1, SESN1, SETD4, SNRPG, SNX1, SPATA3, SPINK13, SRSF1, SURF6, SV2B, SYT4, TFPI, TNR, TRAPPC10, U2AF2, UBE2E2, YBX1, ZDHHC17, ZNF214

Column: 1471-2164-14-110-S3.xls-Contextual_Gene_Set_Ref_Can-GPR17
Caption: to immune systems, as the 10 most statistically significant annotations are listed in Table **3**  Additional file 3supplementary_data.xls, 3406K  Click here for file
Genes (106): ACVR1, ANXA10, ARID1A, ATP5F1C, BAALC, BAIAP2L1, BLCAP, C1R, CAPN6, CCL26, CCNB3, CDYL2, CENPN, CHST2, CKB, CLIP1, CNOT12, COMMD9, CPZ, CRIM1, CUL7, DAPK3, DDAH1, DDX18, DMTF1, DTWD1, DYNLT1, EPHB1, EXO1, FATE1, FICD, FIGN, FOXB1, FUT3, GAB1, GABARAP, GBP2, GCNT3, GGH, GLI1, GNAS, GOSR2, GRIK3, H1-5, H2BC21, H3-4, H3C8, HID1, HNRNPA0, HSPB2, IER5, IKBIP, IKZF1, IL7R, JAK3, KGD4, KIF12, KIZ, KLK14, KNDC1, KNTC1, LHFPL6, LMBR1, MAPK1, MIS12, MOCOS, MORF4L1, MRPL44, MTDH, MYBL1, NKX3-2, NOTCH3, ODR4, OR4A47, PAK6, PCBP3, PCP4, PFN2, PLA2G3, PMEPA1, POLR2J2, PPP3R1, PRM3, PVALB, PXYLP1, RAB11B, RAB25, RASGRP2, RPA4, RPL10A, RPL37, RPS21, RPS6KA6, SACS, SEC61G, SIRPD, SLC22A23, SLC25A37, SLC39A13, SMO, SPRR1A, SYNDIG1, TMEM11, TTYH2, UTP3, ZNF563

Column: 1471-2164-14-110-S3.xls-Contextual_Gene_Set_Ref_Can-TRIF
Caption: to immune systems, as the 10 most statistically significant annotations are listed in Table **3**  Additional file 3supplementary_data.xls, 3406K  Click here for file
Genes (108): ACCS, ADAMTS14, ADCK1, AGRP, B3GNT4, BACE1, CA12, CCNL1, CD3E, CD99L2, CELF5, CHI3L2, CIZ1, COL11A2, COTL1, DLGAP1, DLX3, EXO1, EXOSC6, FAM199X, FANCA, FYB1, FZD9, GC, GCKR, GLYAT, GPN1, GPR84, GPRASP2, GUSB, H3-4, HIBADH, HNRNPH1, HOXD10, HSD17B1, HSPA13, HSPB9, IFITM1, IFT57, IGF1, IL3RA, IL6R, ITGAX, JUN, KCTD18, LARP7, LCN12, LMAN1L, LRFN1, LRRC1, LRRC19, MAGED2, MED28, MOCOS, MTHFD1L, MYL6, NAB2, NAP1L2, NDUFAB1, NECTIN3, NME4, NPB, NR2F2, OLFML2A, OLFML3, PAK1IP1, PCP4, PDP2, PIEZO1, PLA2G2A, PLA2G4A, PPP1R14D, PTTG1, RAB11FIP4, RAB21, RASD2, RHOH, RIOK1, RIPK2, RPL32, SCN2A, SCRN2, SEC24C, SLC17A2, SLC6A2, SNX25, SRD5A2, SSTR1, SUV39H1, SYNGR3, SYT8, SZT2, TACR2, TEAD1, THAP10, TMEM14A, TMEM190, TOPBP1, TREM2, TRIB2, TRMT10C, TSACC, TUBB6, UIMC1, USH2A, USP14, ZNF433, ZNF441

Column: 1471-2164-14-110-S3.xls-Contextual_Gene_Set_Ref_Can-FLJ31164
Caption: to immune systems, as the 10 most statistically significant annotations are listed in Table **3**  Additional file 3supplementary_data.xls, 3406K  Click here for file
Genes (101): ACAA2, ADGRG2, AFF1, ARRB2, ATR, BIVM, BPIFA1, BRD3, BRMS1, BSCL2, BTBD3, CABP1, CCSER2, CEND1, CER1, COL13A1, CREM, CRMP1, CX3CR1, CYCS, DDX41, DDX52, DIDO1, DKK3, DLG4, DMXL1, DNAH5, ENKD1, FUS, GAL3ST1, GHRH, GJC1, H3-3B, HDAC11, HID1, HMGN5, IK, IL13RA2, IL7, KTN1, LCE2A, LMBR1, LTB4R2, MFAP3, MLPH, MOCOS, MRAS, MTCH2, MYADM, MYBL1, MYL9, NACA, NDUFB4, NUDT8, OPLAH, OR5M9, ORMDL3, PDHB, PDXP, PDZK1IP1, PLAAT5, PLEK, PMM2, POLQ, POLR3F, PPM1F, PPP1R15B, PPP2R2D, PSAT1, RAB40C, RBMS2, RHOH, RIMS2, RNF17, RPH3A, SEMA6A, SERPINB10, SI, SIAH1, SLC24A3, SLC32A1, SMC3, SMPD2, SMYD1, SNRPA, SNTA1, SNX1, SOX17, SRCAP, SRSF2, TMEM131L, TRIB1, UBXN4, UBXN8, UMOD, USF1, USP11, ZCCHC8, ZFP36L2, ZNF598, ZNF654

Column: 1471-2164-14-110-S3.xls-Contextual_Gene_Set_Ref_Can-ASB16
Caption: to immune systems, as the 10 most statistically significant annotations are listed in Table **3**  Additional file 3supplementary_data.xls, 3406K  Click here for file
Genes (103): ABCA13, ABHD17A, ACHE, AFP, ALDH18A1, ALPI, ANKRD9, ARF1, ATXN2L, B3GNT6, BAAT, BPTF, CAP2, CDKN3, CHRNA10, CSPG4, CTNNA2, DEFB125, DHX15, EEF1B2, EMID1, EPSTI1, EXO1, FCGR1A, FGD2, FOXD4L1, FOXJ1, FTHL17, GATA3, GATA4, GIMAP7, GLCE, GRID1, GZMH, H2AC14, H3C3, HDAC11, HECW1, INHA, INO80, KATNA1, KIF21B, KRT20, KRTAP4-12, LPAR4, MAK, MAPK15, MARCO, MAT2A, MBNL1, MC2R, MRPS6, MT1X, MYBL1, MYT1, NDOR1, NEDD4L, NGLY1, NHERF1, NPHS2, NUDCD1, NUP210, PARD6A, PEX11G, PGK2, PGRMC2, PIK3R1, PRKCI, PRRG2, PSMB3, RAC3, RAMP1, RANBP3, RECK, RHOH, RNF115, RPL7, RTP3, S1PR5, SAFB2, SCN5A, SERPINB4, SH3GLB2, SMC5, SPATA19, STXBP1, SULT1E1, SUMF2, SYT4, TAF4, TBC1D8, TMPRSS4, TRIM50, UBB, UNG, USP19, USP3, VIPR1, VN1R2, ZEB1, ZNF429, ZNG1B, ZNRF2

Column: 1471-2164-14-110-S3.xls-Contextual_Gene_Set_Ref_Can-DLX3
Caption: to immune systems, as the 10 most statistically significant annotations are listed in Table **3**  Additional file 3supplementary_data.xls, 3406K  Click here for file
Genes (93): AGO2, ANKRD23, ARG2, ARID2, ASAH1, BRCA1, CA12, CACNA1B, CACNG3, CCDC183, CCNC, CCNI, CD44, CHST7, CHST9, CLEC4M, CNFN, COL12A1, CTSH, CUL5, CWF19L1, CYB5B, DHFR2, DLX4, DNAJC9, DRD3, ENOX2, EPHA3, EXO1, FAM219A, GPATCH8, GULP1, GZMK, H2AC6, HEBP1, HSPB3, IFI27L2, IQCE, ITGA11, ITGB5, ITIH5, KCTD15, KIF11, LAMTOR3, LRP10, MMP3, MOCOS, MYL3, NAGLU, NCKAP1, NEBL, NEUROG1, NFIB, NFIL3, NKD1, NMB, NXT2, OR2T11, PCDH11Y, PHF11, PPP1R1B, PSKH2, PSTPIP2, PTPN23, PTPRH, RBM6, RNF111, RPL12, RPS21, RUSC2, SAA4, SDCCAG8, SDR9C7, SEC61B, SETD4, SH2D1B, SLC25A16, SNX14, SSX2IP, TARS3, TBC1D14, TF, THUMPD1, TM9SF2, TNFSF18, TRIO, TSN, TXNDC5, UTS2R, WDR12, ZMYM2, ZNF443, ZNRF3

Column: 1471-2164-14-110-S3.xls-Contextual_Gene_Set_Ref_Can-UPK3B
Caption: to immune systems, as the 10 most statistically significant annotations are listed in Table **3**  Additional file 3supplementary_data.xls, 3406K  Click here for file
Genes (98): ADAMTS14, AK1, ANKRD7, ATAD2, ATG9A, ATP10B, BCO2, CAMK2B, CAMLG, CAPN13, CCDC3, CCDC90B, CCR10, CD99, CRKL, CWF19L2, DCLRE1C, DLC1, DMP1, DNMT1, ECEL1, EN2, ERBIN, EXO1, FANCA, FMO2, G3BP2, GABARAPL1, GABRR3, GDF10, GIMAP7, GPATCH1, GPRC5A, GSTP1, HAVCR2, HLA-G, HOXA10, HSD17B11, INTS2, ITGB1BP1, KCNJ15, KIAA0408, KLRF1, KRT24, LIMS1, LPA, MOCOS, MPPED1, NSA2, NUP37, OR1L8, OR8J3, PAK1IP1, PCTP, PHF13, PIEZO1, PIK3C2B, PLCD3, PLD1, POLE3, PPP1R17, PSAP, PTH, RAB21, RANBP2, RIN3, RPF2, SCAF4, SCGB1D1, SENP2, SERP1, SLC13A5, SLC16A8, SLC25A3, SLC9A6, SLC9D1, SMARCAD1, SMS, SNRNP70, SPSB4, SREK1, SSH2, ST3GAL6, STAB1, STK36, TBC1D8, TMEM230, TMPRSS3, TOR1AIP1, TOR1AIP2, TP53TG5, TPMT, VIP, XRCC3, ZBTB43, ZNF148, ZNF532, ZNF711

Column: 1471-2164-14-110-S3.xls-Contextual_Gene_Set_Ref_Can-MGC13168
Caption: to immune systems, as the 10 most statistically significant annotations are listed in Table **3**  Additional file 3supplementary_data.xls, 3406K  Click here for file
Genes (92): ACTC1, ACTL7B, ADRA2B, ALLC, ANKRD18B, ASL, BCL7B, BLOC1S2, BRCA1, BTNL2, CAST, CBX6, CD96, CDKN2A, CEND1, CLC, CTSA, CYP11B1, CYP17A1, CYP4Z1, DDX52, DLX1, DNTTIP2, ECE2, EIF5B, FBXO5, FGFBP1, FST, GAL, GK2, GLCCI1, GLI4, GNG3, GNL1, GOLGA4, HAUS3, HCLS1, HES1, HMGB1, ID3, IL26, IL3RA, INPP4B, INSRR, JADE1, KCNN1, KNTC1, LRFN5, MAN1B1, MBTD1, MED24, NEU4, NUP88, OAZ1, PCDHB9, PHACTR4, PLEKHB1, PLEKHO2, PLG, PPARD, PPP1R14C, PPP1R3D, PTPN3, PTX3, RANGRF, RCBTB1, RNF213, RPS2, RSU1, SIRPA, SLAMF8, SLC27A1, SLC7A13, SMARCAL1, SMYD1, SRSF1, STMN2, TCIRG1, TDRD7, TMEM14C, TMEM234, TNNI3, TRIM2, TSPAN2, TTLL2, ZBTB17, ZFAND6, ZFYVE9, ZNF268, ZSCAN2, ZSCAN26, ZZZ3

Column: 1471-2164-14-110-S3.xls-Contextual_Gene_Set_Ref_Can-FLJ38335
Caption: to immune systems, as the 10 most statistically significant annotations are listed in Table **3**  Additional file 3supplementary_data.xls, 3406K  Click here for file
Genes (93): ABCC12, ACSS2, ADCK5, AKIP1, ARHGEF25, ASCC2, ASNS, ASPH, ATP1B3, CACNA2D1, CAT, CCNC, CCNE2, CDC20, CDC45, CHI3L1, CHRDL2, CIDEC, CLDN22, CTSD, CYP7B1, DEFB126, DENND4C, DHX8, DLGAP3, DMD, DOCK9, DSG3, DSTN, ENO1, FATE1, FZD5, GHSR, GLIS2, GPRASP2, GTF2A1, HIPK2, HMCN1, HNRNPH1, HOXC4, HSD3B1, IL36RN, KCNIP3, KIF12, KNSTRN, LMO2, LRRC59, LSM8, LYVE1, MAN2A1, MAP6, MDM2, MTMR6, N4BP2L1, NDUFB7, NEGR1, NFYC, NPAS3, NUAK1, NUCLEOLIN, NUDCD1, PABPC4, PDCL, PLEKHA6, PPIE, PPIL3, PSMB8, PSMB9, PTGR1, PTPN13, PTPRR, RAD51C, RAPGEF5, RASD2, RBPMS, RIPK3, RNASE1, RNF149, RPL26, RSL1D1, SEC62, SGK1, SPRR2B, SPTBN4, STARD3NL, STX11, TLX2, TMPO, USP4, UTF1, ZBTB32, ZNF497, ZNF600

Column: 1471-2164-14-110-S3.xls-Contextual_Gene_Set_Ref_Can-GABRA3
Caption: to immune systems, as the 10 most statistically significant annotations are listed in Table **3**  Additional file 3supplementary_data.xls, 3406K  Click here for file
Genes (100): ABI3BP, ACY3, ANKRA2, ANKRD27, ANKRD60, ATP8A2, B3GNT5, CDC73, CDH17, CFAP61, CRTAP, CSF1, CWC27, DYNC2I2, EIF1AX, EIF2B5, EIF3K, EMP3, EPB41L3, ETS1, EXO1, EXOC8, FABP5, FAM162A, FANCA, FMR1, FOXA2, FXN, GATA5, GNA12, GP6, GRINA, GRK5, H3-3A, HNRNPU, HSD17B12, HTR5A, IFNGR2, IL1A, IMPDH1, IRF4, ITGAL, ITPKA, KCNK4, KLF16, LAMP5, LAX1, LHX4, MARVELD3, MDFI, MFSD12, MS4A1, MS4A12, MSRB1, MTDH, NEDD4L, NLGN4Y, NMNAT3, NTF4, NUDT9, NUP58, NUP88, OPCML, ORMDL2, PCDH17, PGLYRP2, PIAS2, PKM, PLAA, POU6F1, PRRC2C, RAB27A, RFPL3, RND1, RP1L1, RPL31, RPS27L, SCML4, SEC23B, SETD4, SIAH2, SPAG5, ST6GALNAC5, TACR2, TAP1, TARDBP, TBXA2R, TFG, TIMM10, TMEM45A, TSPAN9, U2AF2, UBE2K, VAPB, WNT16, ZC3H4, ZCCHC24, ZFAND3, ZNF331, ZNF567

Column: 1471-2164-14-110-S3.xls-Contextual_Gene_Set_Ref_Can-PEA15
Caption: to immune systems, as the 10 most statistically significant annotations are listed in Table **3**  Additional file 3supplementary_data.xls, 3406K  Click here for file
Genes (97): ABCA8, ACTG1, ANAPC16, ARF4, ARHGEF28, ARL1, ATG4D, ATR, BMPER, BUB3, C9orf40, CAST, CCDC8, CD1D, CNTNAP4, COA8, COX6B1, CST1, CYP2B6, CYP4F12, DAPK1, DCK, DHX29, DNAJB11, DNASE2, EXO1, FANCA, FBXO7, FDPS, FIGLA, GHDC, GMPPA, GRIN1, GTPBP1, H2AC8, H4C6, HNRNPA0, HSPB6, IGF1, IL27RA, JAK3, KCNJ1, KLHL7, KNTC1, LAMP3, LMCD1, LMO2, LRRC7, MORF4L1, MORN4, MRGPRF, MTCH2, NDUFA8, OLIG1, OR2H1, OR2T2, OR51L1, OR5D18, ORMDL3, OSBP2, PACS1, PAFAH2, PANK2, PCK2, PDE7B, PDLIM4, PPP6R3, PRB3, PRKAG2, PRKCG, PWP1, RALGDS, RB1CC1, RGS20, RNF123, RPL10L, RSPH1, SFN, SLC66A2, SLC9A3, SLCO6A1, SPCS1, SUZ12, TCEAL9, TEX13B, TGM1, TKT, TOM1L1, TSPYL5, TUBA1C, UBB, WDR48, ZBTB3, ZDHHC17, ZFAND6, ZNF205, ZNF614

Column: 1471-2164-14-110-S3.xls-Contextual_Gene_Set_Ref_Can-THC2313945
Caption: to immune systems, as the 10 most statistically significant annotations are listed in Table **3**  Additional file 3supplementary_data.xls, 3406K  Click here for file
Genes (95): ACHE, ADSS2, ANKEF1, ANKMY2, APH1B, ARHGAP25, BCAN, BMF, CDC42BPA, CDC42SE1, CDSN, CHST11, CHSY1, CIRBP, CLIC5, CMPK1, DCHS1, DLX4, EDN1, ESR2, EXO1, FANCA, FBXO15, FTSJ1, GAD1, GALNT8, GCNT3, GLI2, GOLPH3L, GPD1, GPRASP2, GRP, GUCA2B, H2BC3, HARS1, HSPB3, IFT27, IPO5, JAML, KLF1, LCN6, LCP1, LMO2, LYVE1, MCTP1, MLKL, MMP17, MRPS16, MYBL1, MYCBPAP, MYOM2, NKX3-2, NME4, NUDCD1, NUP37, OR2T2, OR2T8, PEX19, PHF2, POLG2, PRRG4, PSMD12, PTPN7, PUM3, RALGDS, RAPGEF1, RASAL1, RFPL2, RINT1, RPL31, RPL41, RUBCNL, SCGB1C1, SDCBP, SDHAF4, SEPHS2, SINHCAF, SLC16A2, SRCAP, ST3GAL6, TAF1L, TMEM131, TMEM200A, TNNI3K, TNP1, TPK1, TSBP1, TSPAN6, UGCG, UMOD, UQCR11, USP47, WFIKKN2, YPEL4, ZBTB1

Column: 1471-2164-14-110-S3.xls-Contextual_Gene_Set_Ref_Can-HRLP5
Caption: to immune systems, as the 10 most statistically significant annotations are listed in Table **3**  Additional file 3supplementary_data.xls, 3406K  Click here for file
Genes (99): ABCB8, ADAM28, ANKLE2, ARHGAP6, ASTL, AXL, BACE1, BAG2, BLM, BTNL8, C1QTNF8, C9orf72, CA11, CACNA2D4, CARHSP1, CARTPT, CASR, CCDC120, CEP43, CHRNA10, CLUL1, DCLK3, DDA1, DENR, DNAJC24, DNALI1, DNTTIP2, EIF5B, ERGIC3, F10, FUBP1, FUT2, GALNT12, GCNT3, GGTLC1, GLT6D1, HAO2, HIPK2, HSPB3, ICMT, ILRUN, KRT84, LAMA3, LMO2, LOX, LRP12, MAN2A2, MAP4, MAP4K2, MAP4K4, MRPL50, MTDH, MYBL1, N4BP2L1, NCK1, NCOA5, NELL1, NEUROG1, NF2, NFYB, NOP9, NPBWR1, NUP37, NXPH1, PAIP2, PAK2, PCDHB10, PPP2R1A, PRKAB1, PSD3, PTGR3, PUF60, RAG1, RBPJL, RINT1, RTN4IP1, SBSPON, SEC61B, SESTD1, SETMAR, SH3PXD2A, SIAH1, SLCO1C1, SMARCAD1, SP4, SPPL2B, ST3GAL6, STAG2, STARD5, SVEP1, TAGLN2, TAS2R45, TBCC, TLE2, TPM2, VPS11, ZBTB26, ZNF175, ZNF433

Column: 1471-2164-14-110-S3.xls-Contextual_Gene_Set_Ref_Can-AK130723
Caption: to immune systems, as the 10 most statistically significant annotations are listed in Table **3**  Additional file 3supplementary_data.xls, 3406K  Click here for file
Genes (97): ADAMTS14, ADAT2, AGL, AGXT2, ARF1, ASAP1, ASPH, ATAD2, C1R, CALCR, CBR3, CDCP1, CFAP68, CHSY1, CLK3, CRABP1, CXCL5, DHRS9, DHRSX, DPYSL5, DTWD1, EID1, ELMO3, EPAS1, ERN2, EXO1, F8A1, FAM162A, FGF1, FGL2, FOXA1, GBP2, GFI1, GIMAP8, GIP, GLUD1, GPM6B, HMMR, HNMT, HOXA4, HPGD, ILF3, ISL2, KAT6A, KAT8, KDM3B, KIF13B, LARP4B, LCN12, LMO2, MC1R, MED27, MFAP3L, MMRN2, MSRB1, MTMR2, MYBL1, NCKIPSD, NEUROD1, NRGN, OR5P2, PDAP1, PDLIM2, PHF11, PJA2, PKP3, PLA2G4A, PLOD1, PRB1, PTTG2, RDH11, RENBP, RIC3, RPGRIP1, RPL39, SAA4, SLC66A1, SLC9A9, SMARCAD1, SMTN, SOCS1, SORBS2, SOX15, SPPL2B, SPRY2, SRI, TCEAL9, TMEM50B, TREX2, TRMT6, TSACC, TTL, UBE2V2, USP44, XK, ZNF395, ZNF485

Column: 1471-2164-14-110-S3.xls-Contextual_Gene_Set_Ref_Can-A_23_P99821
Caption: to immune systems, as the 10 most statistically significant annotations are listed in Table **3**  Additional file 3supplementary_data.xls, 3406K  Click here for file
Genes (99): ADAM2, ADAM28, ADCK2, AGTR1, AIG1, BCHE, C19orf12, CCNE2, CGN, CHSY1, CLEC4E, CRY2, CSN3, CTNNA2, DNM1L, DNMT3L, DSP, ELK3, ERCC8, ERMN, EZR, FAM3D, FANCA, FAXC, FGD1, FGD3, FOXA1, G3BP1, GIMAP6, GNG12, GPD1, HGFAC, HLA-DMA, HOOK1, HOXA11, HSD17B1, HSPA5, HSPA6, HUWE1, IFT81, IQGAP1, ITGB1BP2, KCNK3, KNG1, LCN1, LETMD1, LYPD3, MAGEA3, MBL2, MLLT6, MYRIP, NELFB, NKD2, PDHB, PIK3CB, PITHD1, PKMYT1, PLA2G12B, POGLUT2, POLE3, POLQ, PPARA, PPP1R36, PRAC1, PRDX3, PRKG2, PROK1, PRRC2C, PXK, RAB3D, RPL11, RPL7, RPLP0, RPRD1A, RPS18, RUSC2, SDC2, SGO2, SLC6A18, SOX30, SPP2, SPR, SRSF3, TENT4A, THAP4, TMEM204, TMPRSS11D, TNFRSF14, TOPORS, TRMT10C, TTK, UBXN6, UGCG, VSTM2L, WFIKKN2, YWHAH, ZNF224, ZNF280D, ZNF75D

Column: 1471-2164-14-110-S3.xls-Contextual_Gene_Set_Ref_Can-LENG8
Caption: to immune systems, as the 10 most statistically significant annotations are listed in Table **3**  Additional file 3supplementary_data.xls, 3406K  Click here for file
Genes (87): ACTN3, ACYP2, ADRA2C, AIRE, ANKFY1, ARPC1B, ATP10B, BAIAP3, BARD1, BOK, BUB3, CCDC198, CCR2, CFAP61, CIRBP, CLCA4, COMMD8, CREM, CSN3, CYTH3, DDB2, DISP2, DUSP3, ERCC2, EXO1, FAM171B, FLNA, GK, GPR174, GRAP, GSTT4, GYG2, HECW1, HECW2, HOXC11, HSF2, IL13, IL3RA, ITM2C, KIF15, KLK2, KRTCAP3, LMO2, MAGEA3, MC3R, NEUROG1, NIPA2, NOTCH3, NR1I3, NUDCD1, OR5T3, OSTC, PACSIN1, PDZD2, PFKFB3, PFN2, PHF11, PIK3C2B, POLE3, PPP2R1A, PRY2, PYGL, RAB3D, RBM39, RBPMS, RC3H2, RINT1, RNF123, RPL5, RPL7L1, RPLP0, RPS27L, RYK, SH3YL1, SLC41A3, SMNDC1, SNX1, STAT5A, TAB3, TASOR, TASP1, TIGD4, TMEM190, UBE2F, UCK1, WDR41, ZNF268

Column: 1471-2164-14-110-S3.xls-Contextual_Gene_Set_Ref_Can-ENST00000304460
Caption: to immune systems, as the 10 most statistically significant annotations are listed in Table **3**  Additional file 3supplementary_data.xls, 3406K  Click here for file
Genes (95): ABCA2, ACSBG1, ADCY4, ARHGAP15, ARHGDIG, B3GALT5, BAIAP2, BCL2, BGLAP, CALCR, CCR3, CD99L2, CDH24, CEACAM3, CMTR1, CRISP1, CRISP2, CYP4F3, DCC, DFFA, DLG2, DNTTIP2, EFCAB11, EMILIN3, EYA1, FAIM, FANCA, FHOD3, FOXA1, FUT3, GALNT8, GIMAP7, GNAT1, GPM6B, GPR161, GPRC5A, GRK5, HSPA13, IGF2BP2, ISLR, ITGAX, MIS18BP1, MMRN2, MRPL45, NOXO1, NRSN2, NUDCD1, NUP153, OLFML1, PAIP2, PCLO, PEMT, PFDN6, PHACTR3, PLEKHA6, PML, POLE3, PRDM16, PROCR, PRPF40B, PRUNE2, PSME3, PTH1R, PURA, RAC1, RAPGEF2, RPL10, RPRD1B, RPS25, RPS6KB2, RPS9, RRAGD, SELENON, SMARCAD1, SOX30, SPCS3, SPIN2A, SPNS1, SPSB4, SRSF9, SUMO3, SYNPO2L, TLL2, TMEM60, TPD52L2, TPO, TVP23B, U2AF1, UBE2D2, UGT2B4, USP3, VEGFD, XPO5, ZDHHC22, ZSCAN21

Column: 1471-2164-14-110-S3.xls-Contextual_Gene_Set_Ref_Can-A_23_P251953
Caption: to immune systems, as the 10 most statistically significant annotations are listed in Table **3**  Additional file 3supplementary_data.xls, 3406K  Click here for file
Genes (89): AATF, ADAMDEC1, ADTRP, ALAS1, ASAH1, ATCAY, ATP5ME, BTBD16, C1R, CACNA1D, CADPS, CAPN6, CAPN9, CBX6, CCR8, CD70, CDC7, CDKAL1, COL25A1, COP1, COXFA4, CR1, CSF1, CTNNAL1, CUX1, CXADR, DNTTIP2, DUSP7, ELL2, ETNK2, EXO1, F5, FAM162B, FAM174A, FANCE, FBXO40, FKBP3, FNTB, FOXD4L1, GDF1, GFPT2, GNB1, GNB5, H2BC11, HACD2, HOMER2, HRH4, HSD17B13, IL4, ILF3, IMPA1, KIF20A, KNTC1, LGALS14, LHFPL6, LIMD1, LYN, MELTF, MMP17, MSN, MT1H, NIFK, NRIP1, NTSR2, OIP5, PALM, PCBP3, PICALM, PIN1, PLCG1, PLSCR1, POU3F1, PRKAA2, PRKG2, PSTPIP1, REEP3, RELL2, RPE65, SFTPA1, SLC32A1, SLC39A11, SMR3A, ST3GAL6, SYNRG, TBL1Y, TFRC, TUBB, USE1, WFS1

Column: 1471-2164-14-110-S3.xls-Contextual_Gene_Set_Ref_Can-EMILIN3
Caption: to immune systems, as the 10 most statistically significant annotations are listed in Table **3**  Additional file 3supplementary_data.xls, 3406K  Click here for file
Genes (92): A4GALT, ACTB, ALAD, APOBEC3G, ASMT, ATCAY, ATP5F1C, BCAS2, BRCA1, CALCR, CALHM4, CCNL2, CD37, CD74, CDON, CENPB, CGGBP1, CLDN12, CLINT1, CLK3, COL4A4, COL8A2, CORO2A, DDX46, DENND4C, DMGDH, DNTTIP2, DOP1B, DYNC1I1, EIF4A1, EIF4G2, EXO1, FANCA, FAR2, FOXA1, GUCD1, HGFAC, HLA-DQB1, HOXD3, IFIT3, IRF4, IRX3, ITGA3, ITGA8, LCN12, LMO2, MAOB, MCM4, MLLT10, MRPL37, MT-ND4, MTDH, MYL10, NANP, NDUFA12, NLRP12, NMT2, NPM1, NUDCD1, NXNL1, OXCT1, PAK1IP1, PCDH11Y, PGRMC1, PHF13, PRF1, PRODH2, PRTFDC1, PTGR1, RAPSN, RASGEF1B, RASIP1, RPL37, RPS3A, RPS6KA6, RSAD2, RSPH6A, SHC3, SLC39A6, SMARCAD1, SPEG, SPPL3, SRSF8, ST3GAL6, STMN1, SYNPR, SZT2, TGFB1I1, TNFRSF14, TRAM2, UBL7, VPS41

Column: 1471-2164-14-110-S3.xls-Contextual_Gene_Set_Ref_Can-Unnamed_70
Caption: to immune systems, as the 10 most statistically significant annotations are listed in Table **3**  Additional file 3supplementary_data.xls, 3406K  Click here for file
Genes (93): ABI1, AKAP4, ALDH6A1, APOC4, ARL6IP6, ATL2, ATP1B3, ATP5PF, BCAR1, BNIP1, C6orf62, CABCOCO1, CD5, CEND1, CIT, CLUL1, COG7, COL4A5, CPB2, CSRP3, CYP2J2, DBT, DKK4, DTWD1, FCRL5, FTMT, GABRA5, GID4, GPR17, HNRNPA3, HOXA5, HOXD1, HSD17B12, IDNK, IFT54, ING5, IRF2BP1, KPNA4, LCT, LDB1, LEFTY2, MAP3K15, MGAT1, MGST1, MORC1, MRPS25, MSTN, NAA35, NELFE, NEURL1, NGFR, NLRP1, NOSTRIN, NPBWR1, NR1H4, NUDCD3, OLIG1, PCLO, PHF11, PIAS4, PLA2G4A, PLEKHA5, PNMA6A, POLDIP3, PRKAR1A, PSPN, PTPRC, RAB3D, RALB, RAMP2, RBMS2, RBMXL2, RECK, RINT1, RPL22, RPS18, SBDS, SCOC, SDHAF4, SH3BP5, SLC30A2, SRC, SSTR2, TACC3, TCF7L2, TFAM, TMEM11, TMEM184B, TPMT, UHRF2, VRK3, ZNF675, ZNF71

Column: 1471-2164-14-110-S3.xls-Contextual_Gene_Set_Ref_Can-Unnamed_71
Caption: to immune systems, as the 10 most statistically significant annotations are listed in Table **3**  Additional file 3supplementary_data.xls, 3406K  Click here for file
Genes (93): ARPC3, ASCL1, ATP2C1, AUTS2, BET1L, BTK, BTLA, C21orf58, CAMK2G, CASP2, CD180, CDH16, CILP2, CKM, COMMD4, CPEB4, CPNE6, CPXM1, CRHBP, CRYM, DENND5A, DUSP7, ECI2, ELL2, ELOVL5, EP400, ERAP2, FBXL4, FGR, FLT3LG, GTF2IRD2, H2AZ1, HLA-A, IZUMO2, JAML, KCTD13, KLHL9, KNTC1, LMO2, LRG1, MAGEB1, MAGEF1, MASP2, MCCC1, MGAT2, MIDEAS, MIER1, NLRP3, NXPE1, OPN1LW, OR10W1, OR4M2, OR5D13, PACSIN1, PCSK1, PDCL, PDE7B, PDXP, PHF6, PIK3R5, PISD, PLCE1, PTH1R, RLBP1, RPL34, SCCPDH, SH2D2A, SI, SLC3A2, SLC9A6, SNX18, SNX27, SPANXB1, SPSB4, STK17A, STK17B, SVIL, TAS2R60, THAP4, TNNI3K, TREM2, TTC17, TUBA1C, UBQLN3, USH2A, VIPAS39, ZFYVE19, ZNF134, ZNF146, ZNF256, ZNF431, ZNF524, ZNF71

Column: 1471-2164-14-110-S3.xls-Contextual_Gene_Set_Ref_Can-Unnamed_72
Caption: to immune systems, as the 10 most statistically significant annotations are listed in Table **3**  Additional file 3supplementary_data.xls, 3406K  Click here for file
Genes (92): ACP3, ADAMTS7, AKR1C4, ALDH18A1, APCDD1, ARSL, ATP6V0D2, BIK, BRCA1, C11orf16, C22orf23, CBR4, CENPQ, CLIP1, COIL, CORO1C, COX10, COX6C, CRY2, CRYAA, CTAG2, CUEDC2, CYTH4, DNTTIP2, ELF5, F5, FCN2, FKBP6, FMR1, FZD5, FZD9, GABRD, GALNT18, GBA3, GLCE, GPR161, HABP2, HID1, HMGB1, HTR6, IKBKE, KLF17, KLK3, LHX2, LMAN2, LMO2, LRRC14, LRRC7, MLLT11, MLXIP, MOCS2, MS4A3, MYL6, NAV2, NCS1, NPDC1, NSMCE1, NUDCD1, OR4K15, OR51A2, PAK6, PCSK5, PFDN2, PHAX, PHB1, PLAGL2, PLEKHA4, PSMA3, RELB, RFPL3, RPS17, RPUSD2, RUVBL1, SALL2, SAXO1, SLC19A2, SLC1A4, SLC37A2, SLC7A11, SMR3A, SPEF1, SPMIP5, SRSF8, SURF6, TAS2R20, TLE4, TOR2A, TPD52, WNT1, WNT16, YWHAH, ZPBP2

Column: 1471-2164-14-110-S3.xls-Contextual_Gene_Set_Ref_Can-Unnamed_73
Caption: to immune systems, as the 10 most statistically significant annotations are listed in Table **3**  Additional file 3supplementary_data.xls, 3406K  Click here for file
Genes (89): ABCA6, ADGRB2, ARG2, ARHGAP22, ASIC4, ATXN2L, B3GALT4, BAIAP2, BTLA, CAPS2, CCL23, CCNA1, CGNL1, CLYBL, COL26A1, COMMD10, CRLF2, DCAF12L1, DNMT1, DNTTIP2, DUSP12, ELOVL5, EMID1, ENO2, FAM107B, FBLN2, FBXO46, FLVCR1, FXYD1, GABRR3, GAPDHS, GATA5, GFI1B, GLCCI1, GNB2, GPR160, HNF1A, HR, HSD17B13, ICAM1, IL3RA, ITGA2B, KRT13, LHX5, LMO2, MPLKIP, MYL6, MYO1B, NRG1, NUDT10, ODR4, OR5B2, P2RX7, PAFAH2, PDS5B, PHACTR3, PHKG1, PIAS2, PMEPA1, PPFIA1, PPP1R3B, PRR7, PSD3, RECQL4, RGS20, RPL6, RTN4IP1, RYR2, SLC10A1, SLC13A3, SLC22A16, SLC25A5, SLC28A3, SLC35C1, SRGAP3, SRP54, ST3GAL6, TCF7L2, TMEM45A, TRIM15, TVP23B, UBE2M, UCP3, VN1R4, WDFY2, WNK4, YTHDF2, ZNF136, ZNRF3

Column: 1471-2164-14-110-S3.xls-Contextual_Gene_Set_Ref_Can-Unnamed_74
Caption: to immune systems, as the 10 most statistically significant annotations are listed in Table **3**  Additional file 3supplementary_data.xls, 3406K  Click here for file
Genes (94): AAR2, ALPI, AP1S2, APOA5, ATP5PF, B3GNT4, BAIAP2, BAZ1B, BDH2, BMP2, BTBD7, BTN3A2, CCT8L2, CDC42SE1, CEPT1, CNOT4, CST2, CTNNBIP1, DNER, DYRK3, EIF4A2, EPAS1, ETS1, EXO1, EXOC3L4, FAM216A, FCER1G, G3BP2, GARIN5B, GLUL, GMFG, GNA12, GRIN3A, H2AZ2, H4C8, HAAO, HNRNPU, HOXC6, IFITM1, ISL1, KCNQ1, KIF3C, KLC4, KLF1, KRT3, LRP1, MAGED2, MAGEF1, MAP1A, MFF, MKLN1, MOG, MRTFB, MYBL1, MYH4, NLGN2, NME4, NPEPPS, NUDCD1, PCDHB12, PDXK, PHF12, PHF7, PKHD1, PLEKHB1, PMAIP1, PRSS23, PTTG2, RAB31, SEC61B, SFTPD, SLC1A3, SLC36A2, SLC7A7, SLC9A6, SMARCAD1, SNRNP40, SPART, SPEF1, SRSF5, SSX3, ST3GAL6, TAS2R7, TBX5, TRIM41, TSPOAP1, TULP1, VPS13C, VPS4B, ZBTB26, ZMAT3, ZNF205, ZNF268, ZNF341
